Paper: PMC4324435
Gene lists read by software from the paper's tables and supplementary files (Rummagene). Names were converted to human gene symbols, whatever the organism studied; row order is not kept.

Column: pr500810g_si_002.xls-Sheet1-Gene_Symbol
Caption: pr500810g_si_002.xls
Genes (25): ACTN4, CALR, DNAJB1, DNMT1, EEF2, GCDH, GET3, GPI, HNRNPM, IFI30, ISYNA1, MRPL4, NAPA, NCAN, NUCB1, PDCD5, PEPD, PKN1, PLIN3, RAB8A, RPL28, RPS5, SH3GL1, TNPO2, TUBB4A
